Paper: PMC10598029
Gene lists read by software from the paper's tables and supplementary files (Rummagene). Names were converted to human gene symbols, whatever the organism studied; row order is not kept.

Column: 41467_2023_42400_MOESM7_ESM.xlsx-Tabelle1-Supplementary_Data_4_Normalized_Log_Data_of_the_gene_expression_analysis_using_the_NanoString_nCounter_technology
Caption: Analysis of expression data and estimation of the abundance of 1**4**  Supplementary Data 4
Genes (760): A2M ABCF1 ACVR1C ADAM12 ADGRE1 ADM ADORA2A AKT1 ALDOA ALDOC ANGPT1 ANGPT2 ANGPTL4 ANLN APC APH1B API5 APLNR APOE APOL6 AQP9 AREG ARG1 ARG2 ARID1A ARNT2 ATF3 ATM AXIN1 AXL B2M BAD BAMBI BATF3 BAX BBC3 BBS1 BCAT1 BCL2 BCL2L1 BCL6B BID BIRC3 BIRC5 BLK BLM BMP2 BNIP3 BNIP3L BRCA1 BRCA2 BRD3 BRD4 BRIP1 BTLA C1QA C1QB C2 C5 C5AR1 C7 CASP1 CASP3 CASP8 CASP9 CBLC CCL13 CCL14 CCL18 CCL19 CCL2 CCL20 CCL21 CCL22 CCL4 CCL5 CCL7 CCL8 CCNA1 CCNB1 CCND1 CCND2 CCND3 CCNE1 CCNO CCR2 CCR4 CCR5 CD14 CD163 CD19 CD1C CD2 CD209 CD244 CD247 CD27 CD274 CD276 CD28 CD300A CD36 CD38 CD3D CD3E CD3G CD4 CD40 CD40LG CD44 CD47 CD48 CD5 CD58 CD6 CD68 CD69 CD7 CD70 CD74 CD79A CD79B CD80 CD84 CD86 CD8A CD8B CD96 CDC20 CDC25C CDH1 CDH11 CDH2 CDH5 CDK2 CDK6 CDKN1A CDKN1C CDKN2A CDKN2B CEACAM3 CEBPB CENPF CEP55 CES3 CGAS CHUK CLEC14A CLEC4E CLEC5A CLEC7A CMKLR1 CNTFR COL11A1 COL11A2 COL17A1 COL4A5 COL5A1 COL6A3 COMP COXFA4L2 CPA3 CRABP2 CSF1 CSF1R CSF2 CSF2RB CSF3 CSF3R CST2 CTAG1B CTLA4 CTNNB1 CTSS CTSW CX3CL1 CX3CR1 CXCL1 CXCL10 CXCL11 CXCL12 CXCL13 CXCL14 CXCL16 CXCL2 CXCL3 CXCL5 CXCL6 CXCL8 CXCL9 CXCR2 CXCR3 CXCR4 CXCR6 CYBB DAB2 DDB2 DEFB134 DEPTOR DIPK2B DKK1 DLL1 DLL4 DNAJC14 DNMT1 DPP4 DTX3L DTX4 DUSP1 DUSP2 DUSP5 E2F3 EDN1 EGF EGFR EGR1 EIF2AK2 EIF2B4 EIF4EBP1 EIF5AL1 ELOB ENO1 ENTPD1 EOMES EPCAM EPM2AIP1 ERBB2 ERCC3 ERO1A ESR1 EXO1 EZH2 F2RL1 FADD FAM124B FANCA FAP FAS FASLG FBP1 FCAR FCGR1A FCGR2A FCGR2B FCGRT FCN1 FCRL2 FGF13 FGF18 FGF9 FGFR1 FLNB FLT1 FOSL1 FOXP3 FPR1 FPR3 FSTL3 FUT4 FYN FZD8 FZD9 G6PD GAS1 GBP1 GBP2 GBP4 GHR GIMAP4 GIMAP6 GLI1 GLS GLUD1 GLUL GMIP GNG4 GNLY GOT1 GOT2 GPC4 GPR160 GPSM3 GUSB GZMA GZMB GZMH GZMK GZMM H2AX HAVCR2 HCK HDAC11 HDAC3 HDAC4 HDAC5 HDC HELLS HERC6 HES1 HEY1 HIF1A HK1 HK2 HLA-A HLA-B HLA-C HLA-DMA HLA-DMB HLA-DOA HLA-DOB HLA-DPA1 HLA-DPB1 HLA-DQA1 HLA-DQA2 HLA-DQB1 HLA-DRA HLA-DRB1 HLA-DRB5 HLA-E HLA-F HMGA1 HMGB1 HNF1A HRAS HSD11B1 ICAM1 ICAM2 ICAM3 ICAM5 ICOS ICOSLG ID4 IDO1 IER3 IFI16 IFI27 IFI35 IFI6 IFIH1 IFIT1 IFIT2 IFIT3 IFITM1 IFITM2 IFNA1 IFNAR1 IFNG IFNGR1 IFNGR2 IFT70A IGF2R IHH IKBKB IKBKG IL10 IL10RA IL11 IL11RA IL12RB2 IL15 IL16 IL17A IL18 IL18R1 IL1A IL1B IL1R2 IL1RN IL2 IL21R IL22RA1 IL24 IL2RA IL2RB IL2RG IL32 IL33 IL34 IL4 IL6 IL6R IL7R INHBA IRF1 IRF2 IRF3 IRF4 IRF5 IRF7 IRF8 IRF9 ISG15 ITGA1 ITGA2 ITGA4 ITGA6 ITGAE ITGAL ITGAM ITGAV ITGAX ITGB2 ITGB3 ITGB8 ITPK1 JAG1 JAG2 JAK1 JAK2 JAK3 KAT2B KDR KIF2C KIR2DL3 KIR3DL1 KIR3DL2 KIT KLRB1 KLRD1 KLRK1 KRAS LAG3 LAIR1 LAMA1 LAMB3 LAMC2 LCK LDHA LDHB LGALS9 LIF LILRA1 LILRA3 LILRA5 LILRB2 LILRB4 LOXL2 LRRC32 LTB LTBP1 LY9 LY96 LYZ MAGEA1 MAGEA12 MAGEA4 MAGEB2 MAGEC1 MAGEC2 MAML2 MAP3K12 MAP3K5 MAP3K7 MAP3K8 MAPK10 MARCO MELK MET MFGE8 MFNG MGMT MICA MICB MKI67 MLANA MLH1 MMP1 MMP7 MMP9 MMRN2 MRC1 MRE11 MRPL19 MS4A1 MS4A2 MS4A4A MS4A6A MSH2 MSH6 MTOR MX1 MXI1 MYC MYCT1 MYD88 NBN NCAM1 NCR1 NECTIN1 NECTIN2 NEIL1 NF1 NFAM1 NFATC2 NFIL3 NFKB1 NFKB2 NFKBIA NFKBIE NGFR NID2 NKG7 NLRC5 NLRP3 NOD2 NOS2 NOTCH1 NOTCH2 NRAS NRDE2 NT5E OAS1 OAS2 OAS3 OASL OAZ1 OLFML2B OLR1 OTOA P2RY13 P4HA1 P4HA2 PALMD PARP12 PARP4 PARP9 PC PCK2 PDCD1 PDCD1LG2 PDGFA PDGFB PDGFRB PDK1 PDZK1IP1 PECAM1 PF4 PFKFB3 PFKM PGPEP1 PIAS4 PIK3CA PIK3CD PIK3CG PIK3R1 PIK3R2 PIK3R5 PKM PLA1A PLA2G2A PLOD2 PMS2 PNOC POLD1 POLR2A PPARG PPARGC1B PRF1 PRKAA2 PRKACB PRKCA PRKX PRLR PROM1 PRR5 PSMB10 PSMB5 PSMB8 PSMB9 PSMC4 PTCD2 PTEN PTGER4 PTGS2 PTPN11 PTPRC PUM1 PVR PVRIG RAD50 RAD51 RAD51C RASAL1 RASGRF1 RB1 RBL2 RELA RELB RELN REN RICTOR RIPK1 RIPK2 RIPK3 RNLS ROBO4 ROCK1 ROR2 RORC RPL23 RPL7A RPS6KB1 RPTOR RRM2 RSAD2 RUNX3 S100A12 S100A8 S100A9 SAMD9 SAMSN1 SBNO2 SDHA SELE SELL SELP SERPINA1 SERPINB5 SERPINH1 SF3A1 SFRP1 SFRP4 SFXN1 SGK1 SH2D1A SHC2 SIGLEC1 SIGLEC5 SIGLEC8 SIRPA SIRPB2 SLAMF7 SLC11A1 SLC16A1 SLC1A5 SLC2A1 SLC7A5 SMAD5 SMAP1 SNAI1 SNCA SOCS1 SOX10 SOX11 SOX2 SPIB SPP1 SPRY4 SREBF1 SRP54 STAT1 STAT2 STAT3 STAT4 STC1 STING1 STK11IP SYK TAF3 TAP1 TAP2 TAPBP TAPBPL TBC1D10B TBP TBX21 TBXAS1 TCF3 TCL1A TDO2 TFRC TGFB1 TGFB2 TGFB3 TGFBR1 TGFBR2 THBD THBS1 THY1 TICAM1 TIE1 TIGIT TLK2 TLR1 TLR2 TLR3 TLR4 TLR5 TLR7 TLR8 TLR9 TMEM140 TMUB2 TNF TNFAIP3 TNFAIP6 TNFRSF10B TNFRSF10C TNFRSF10D TNFRSF11A TNFRSF11B TNFRSF14 TNFRSF17 TNFRSF18 TNFRSF1A TNFRSF1B TNFRSF25 TNFRSF4 TNFRSF8 TNFRSF9 TNFSF10 TNFSF12 TNFSF13 TNFSF13B TNFSF18 TNFSF4 TNFSF8 TNFSF9 TNKS TP53 TPI1 TPM1 TRAF1 TRAT1 TREM1 TREM2 TRIM21 TSLP TWF1 TWIST1 TWIST2 TYMP TYMS UBA7 UBB UBE2C UBE2T ULBP2 VCAM1 VCAN VEGFA VEGFB VEGFC VHL VSIR VTCN1 WDR76 WNT10A WNT11 WNT2 WNT2B WNT3A WNT4 WNT5A WNT5B WNT7B ZAP70 ZC3H12A ZEB1 ZEB2

Column: 41467_2023_42400_MOESM5_ESM.xlsx-Supplementary_Data_2-Supplementary_Data_2_Genomic_regions_targeted_by_the_CheCUP_panel_hg19
Caption: We designed a customized CheCUP targeted mutation panel using 1**2**  Supplementary Data 2
Genes (41): AR ATM BCOR BCORL1 BRAF BRCA2 CDKN2A CHEK2 ERCC2 FAT1 FBXW7 GNAS HLA-A IDH1 JAK3 KDM6A KMT2D KRAS LATS2 MAP3K1 NOTCH1 NOTCH2 PBRM1 PIK3CA PLCG2 POLE RB1 RBM10 SDHA SETBP1 SMAD3 SMARCA4 SMARCB1 SMO SOX10 STK11 SUZ12 TERT TET2 TOP2A TP53

Column: 41467_2023_42400_MOESM9_ESM.xlsx-Suppl_Fig_11b_c-Unnamed_1
Caption: Source Data
Genes (38): AR ATM BCOR BCORL1 BRAF BRCA2 CDKN2A CHEK2 ERCC2 FAT1 GNAS HLA-A IDH1 JAK3 KDM6A KMT2D KRAS LATS2 MAP3K1 NOTCH1 NOTCH2 PBRM1 PIK3CA PLCG2 POLE RB1 RBM10 SDHA SMARCA4 SMARCB1 SMO SOX10 STK11 SUZ12 TERT TET2 TOP2A TP53

Column: 41467_2023_42400_MOESM4_ESM.xlsx-Supplementary_Data_1-Unnamed_1
Caption: Supplementary Data 1
Genes (58): AR ARID1A ATM AXIN1 BCOR BCORL1 BRAF BRCA2 CARD11 CDKN1A CDKN2A CHEK2 CREBBP ERCC2 FANCD2 FBXW7 FGFR3 GNAS HLA-A IDH1 IL7R INPP4B JAK2 JAK3 KDM6A KMT2D KRAS MAP3K1 MCL1 MGA NF2 NFE2L2 NKX2-1 NOTCH1 NRAS NTRK1 PBRM1 PIK3CA PLCG2 POLE RB1 RBM10 SDHA SETBP1 SMAD3 SMAD4 SMARCA4 SMARCB1 SMO SOX10 STK11 SUZ12 TERT TET2 TGFBR2 TOP2A TP53 WT1
